Source: Rummagene, which extracts columns of genes from supplementary tables. Genes are given as human symbols even where the study used another organism, and not in the table's order.

Genes (15): CCL2 CCL5 CXCL10 CXCL12 IL6 LGALS1 MICA MICB MMP2 TGFB1 TLR3 TLR4 ULBP1 ULBP2 VEGFA
Column: 13287_2017_659_MOESM1_ESM.docx-1-Gene_name

Paper: PMC5622468
